Source: Rummagene, which extracts columns of genes from supplementary tables. Genes are given as human symbols even where the study used another organism, and not in the table's order.

Genes (55): ABCB1 ALK APC ARID1A ARID1B ATM BMPR1A BRAF BRCA2 BRIP1 CDKN1A CDKN2A DNMT3A EGFR EP300 EPHA3 ERBB2 ERBB4 ERCC3 FAT1 FLT1 FLT4 FOXA1 GATA3 GNA11 IDH2 JAK3 KEAP1 KRAS LRP1B MAP2K4 MAP3K1 MET MYC NBN NF1 NSD1 NTRK3 PIK3R2 PMS2 PPP2R1A PTPRD ROS1 SETD2 SF3B1 SMAD4 SMARCA4 SOS1 STK11 TERT TMEM127 TOP1 TP53 VEGFA YAP1
Column: DataSheet_5.xlsx-1-all_results-GENE
Caption: Click here for additional data file

Paper: PMC9620420
